Paper: PMC9034643
Source: Rummagene, which extracts columns of genes from supplementary tables. Genes are given as human symbols even where the study used another organism, and not in the table's order.

Column: 11356_2022_Article_20352.nxml--Variables
Caption: than zero (> 0) in the path model. Hence, it is proved by Table **5**  Blindfolding statistics for predictive relevance (Q2) for the general modelEDGMRLTMSCISIECPENPSPIP
Genes (6): RNASE3, TFF2, SI, PPP1R3A, NDUFB6, RELN
